Paper: PMC10143252
Source: Rummagene, which extracts columns of genes from supplementary tables. Genes are given as human symbols even where the study used another organism, and not in the table's order.

Column: microorganisms-11-01039.nxml--Primer
Caption: standard to normalize mRNA levels between samples. The primer sequences used are shown in **Table 1**  Primers for real-time RT-PCR were used in this studyHprtIFN-γSOCS1STAT3JAK2IFITM3IRF3
Genes (5): IFITM3, IRF3, JAK2, SOCS1, STAT3
